Gene lists read by software from the paper's tables and supplementary files (Rummagene). Names were converted to human gene symbols, whatever the organism studied; row order is not kept.

Genes (9): C6, SUPT20H, C4A, C9, C3, C5, C7, C2, C12orf57
Column: ja5c19651_si_001.docx-43-Carbon

Genes (7): PLAC8, C2, C5, C7, SUPT20H, C9, C12orf57
Column: ja5c19651_si_001.docx-44-Carbon

Paper: PMC12903903
